Paper: PMC11467263
Source: Rummagene, which extracts columns of genes from supplementary tables. Genes are given as human symbols even where the study used another organism, and not in the table's order.

Column: 42003_2024_6965_MOESM2_ESM.pdf-7-Unnamed_1; 42003_2024_6965_MOESM2_ESM.pdf-8-Unnamed_1; 42003_2024_6965_MOESM2_ESM.pdf-9-Unnamed_1; 42003_2024_6965_MOESM2_ESM.pdf-10-Unnamed_1
Genes (5): CBL SYNM TNIP1 SLC40A1 DNAAF19
